Gene lists read by software from the paper's tables and supplementary files (Rummagene). Names were converted to human gene symbols, whatever the organism studied; row order is not kept.

Genes (17): B4GALNT1, NLRP3, ZNF608, ANK3, ARAP3, IGFBP5, PLD3, GRIA1, FOXO1, CD247, SLC22A4, PER1, PLEKHA6, QPRT, TEAD4, SFRP5, BCL2L11
Column: Table2.XLSX-Sheet1-Unnamed_2
Caption: Click here for additional data file

Genes (16): YTHDC1, MTERF4, FTO, ZNF395, KLF9, WTAP, CD247, FOXO1, FABP4, UHRF1, ALKBH5, METTL14, PLD3, YTHDC2, PHF19, METTL3
Column: Table11.DOCX-0-Gene
Caption: Click here for additional data file

Genes (125): SPEG, ZNF394, TTC31, SLC5A2, KBTBD7, ELF3, PHKA1, PLEKHG5, TRIM68, CASP9, DYNC2LI1, DMPK, USP54, RAVER1, CLN8, MAP3K11, CEP152, SEMA6C, SULT4A1, ZFP28, EXTL1, YARS2, CORO2B, PATZ1, DNAJC30, LSP1, SFXN5, ZNF784, HIVEP1, ZGRF1, HIVEP3, LRRK1, SEC16B, SHROOM4, USP2, TRIM32, ZSCAN25, PNMA1, ZFAT, TSPAN31, RFTN2, KCTD11, MAD1L1, HECW2, TLR1, ZNF213, TENT4A, ATP6V1E1, PPFIA3, NLGN3, SMTN, ALKBH4, CASQ1, PGAM2, NTN3, PFKFB2, ENTPD1, ASNSD1, PAQR8, NBEA, TMEM52, ARHGEF4, XRCC2, LRP5, FRMD3, GPRASP1, RADIL, ZSCAN12, SMG9, CAVIN4, CFAP91, BEND3, ARMCX4, SLC24A1, CCDC170, FBXL12, ATP7B, PCNT, SPHK1, PCDH1, ZNF684, TIGD3, PRR22, GGA1, CTC1, ATXN7L2, CCDC125, BLMH, YBX2, MAP3K10, RPS16, SRL, TCF3, ABCC10, LRFN3, KIF24, PWP2, RELCH, ATN1, CNGA1, NRARP, ZNF713, PRRX1, SZT2, EMC4, BEAN1, MTX3, BDKRB2, MDH1B, CDC25A, BLM, GPR135, GPR108, ZMYM3, ZNF112, CRACR2B, TSSC4, SVOP, ZBTB25, NECAP2, CLIP3, ERF, SH3KBP1, ZFPM1, GAREM1
Column: Table7.XLSX-Sheet1-Unnamed_7
Caption: Click here for additional data file

Genes (88): PLXDC1, ID1, ADGRG6, STS, CENPA, KRT6A, LAMA3, GHR, FKBP5, RSPO3, CDC20, IGFBP5, RGS4, IL1R2, ADM, SPP1, LGI3, CIT, PSD4, CXCL14, KLF2, GPR83, NR5A2, PTGS1, SEMA5B, ITGA3, GCLC, FOXG1, CCDC102B, LGI2, PFKFB3, TCF7, RAB3B, TGM3, KCNK5, COXFA4L2, ZBTB16, AQP1, ANGPTL1, PRICKLE2, PAK6, BNIP3, SFRP5, PTX3, SFRP4, DDIT4, CA12, RARRES1, ASPM, P4HA3, SPOCK2, ARAP3, NME8, MRAP2, MEGF6, RERG, TNXB, ADM2, KCNJ8, PNPLA1, MFSD2A, ITGA8, TNN, SLC16A3, MOBP, KRT5, CD163, CDH6, CSPG4, FOXS1, TROAP, FAIM2, ITPR3, EEF1A2, ALPL, MYLK2, IL6, ANGPTL5, STC1, TIAM2, NPBWR1, ANOS1, TMEM61, ADAMTS15, CXCL12, MKI67, KIF20A, CENPF
Column: Table4.XLSX-Sheet1-Unnamed_5
Caption: Click here for additional data file

Genes (7): USP2, ZFPM1, GPR135, NRARP, PGAM2, PRR22, ENTPD1
Column: fcell-09-689067.nxml--Gene_name
Caption: Files S8, S9. Therefore, the candidate genes were selected from the top 10 genes (**Table 2**)  List of 10 genes with significant difference in m6A and nonsignificant difference expression in yak adipocyte as compared with preadipocytePeak regionPGAM2LOC102285565LOC102280847NRARPUSP2LOC102284166GPR135ENTPD1PRR22ZFPM1

Paper: PMC8678508
